Paper: PMC13574159
Gene lists read by software from the paper's tables and supplementary files (Rummagene). Names were converted to human gene symbols, whatever the organism studied; row order is not kept.

Column: jci-136-201769-s258.xlsx-Fig_5A-Unnamed_1
Genes (29): ANGPT2 CCN1 CCN2 CDH5 CTNNB1 DLL1 EFNB2 ETV2 FGFR2 FLT1 FOXC1 HEY1 HEY2 JAG1 KDR MEF2C NOTCH4 NR2F2 NRP1 PLPP3 PROX1 RBPJ TEAD1 TEAD2 TEAD3 TEAD4 TEK VEGFA YAP1
